Paper: PMC10826432
Gene lists read by software from the paper's tables and supplementary files (Rummagene). Names were converted to human gene symbols, whatever the organism studied; row order is not kept.

Column: JCMM-28-e18067.nxml-TABLE_1-Gene_name
Genes (5): GAPDH EIF4E3 WDR4 EIF4E NCBP1

Column: JCMM-28-e18067.nxml-TABLE_3-Gene
Genes (16): EIF4E1B LSM1 NCBP2 NUDT3 NUDT16 NCBP1 EIF4E WDR4 METTL1 DCPS EIF4E3 GEMIN5 EIF4G3 CYFIP1 EIF4E2 NCBP3

Column: JCMM-28-e18067-s004.xlsx-Sheet1-id
Genes (29): NCBP1 EIF4E1B LSM1 WDR4 NSUN2 IFIT5 NUDT4 DCP2 METTL1 EIF3D NUDT4B NCBP2 EIF4A1 GEMIN5 CYFIP1 SNUPN NUDT11 NCBP3 NUDT3 NUDT10 DCPS LARP1 EIF4G3 AGO2 EIF4E NUDT16 EIF4E2 EIF4E3 NCBP2L

Column: JCMM-28-e18067-s006.xlsx-Sheet1-CD83
Genes (27): HLA-E PRF1 CD40 IL12RB2 VSIR EVI2B CXCL10 CD1A KLRC1 PDCD1 BTLA CD8A CD2 BACH2 B2M ITM2C CCL17 GPR146 CCL16 CMA1 IDO1 PMCH CLEC4C DDX4 IFNG CCL5 CD4

Column: JCMM-28-e18067-s006.xlsx-Sheet1-LAMP3
Genes (25): VSIR CCL22 CD274 PLAT CD226 TMPRSS6 LAIR2 HSD17B11 CXCL13 SELP GZMA HLA-A CD58 BANK1 LAG3 CD68 CD38 KLRF1 CD1E MS4A2 TPO TBX21 IFIT1 CXCR3 CD19

Column: JCMM-28-e18067-s006.xlsx-Sheet1-CCL1
Genes (22): TAP1 KDM6B GZMB BLK SMAD2 CD70 CD27 CTSC LGALS9 CCND1 IFIT2 CD209 CD8B CTLA4 THEMIS2 TPSAB1 CD160 HLA-C CLEC5A AHR TGFBR2 CXCR5

Column: JCMM-28-e18067-s006.xlsx-Sheet1-Unnamed_5
Genes (18): ICOSLG MEGF9 CXCL2 CD244 BTLA CYBB CXCR6 IL3RA STAT4 PDCD1LG2 TNFRSF9 LAPTM4B CCL13 CXCL10 LGMN IFIT3 GLYR1 CD28

Column: JCMM-28-e18067-s006.xlsx-Sheet1-Unnamed_6
Genes (16): CXCL13 NECTIN3 GATA3 CD79A TFRC SLAMF1 PLAUR IRF7 HLA-DQB1 CD38 CD40LG MNDA FUCA1 CD274 CCL14 ICOS

Column: JCMM-28-e18067-s006.xlsx-Sheet1-Unnamed_7
Genes (17): RNF145 CTLA4 NLRP12 CD80 CD79B IL26 GPNMB ICOS IL12RB2 AIM2 TGFBR3 IRF8 ISG20 TNFSF14 HLA-DQB2 CXCL9 F5

Column: JCMM-28-e18067-s006.xlsx-Sheet1-Unnamed_8
Genes (16): PADI4 HLA-DQA2 HAVCR2 NETO2 TNFSF15 GNLY PDCD1LG2 HS3ST2 MX1 TIGIT MMP7 FCRL1 LILRA4 SLAMF1 IL11RA LTA

Column: JCMM-28-e18067-s006.xlsx-Sheet1-Unnamed_9
Genes (16): TNFRSF18 PHEX TNFSF18 HLA-DQA1 CSF2 LGMN FCRL3 MX2 SELL KLRD1 CCL11 LAG3 TIGIT ADAT2 ICAM1 GZMB

Column: JCMM-28-e18067-s006.xlsx-Sheet1-Unnamed_10
Genes (15): IRF4 HLA-A RSAD2 TRANK1 CD70 CHST2 HVCN1 PLD4 LAIR1 IFNG MMP9 TNFSF4 TNFRSF25 MX2 IL4I1

Column: JCMM-28-e18067-s006.xlsx-Sheet1-Unnamed_11
Genes (14): TNFRSF4 TNFSF10 TIGIT IL12A PTCRA CXCL9 TNFSF8 IL33 CTLA4 HLA-DMA TM4SF19 RALGPS2 TNFSF9 PRKCQ

Column: JCMM-28-e18067-s006.xlsx-Sheet1-Unnamed_12
Genes (9): ANXA1 FCRL5 ICOSLG TNFRSF8 HLA-DOB NFE2L3 IL12B CXCL12 TNFSF9

Column: JCMM-28-e18067-s006.xlsx-Sheet1-Unnamed_13
Genes (8): TNFRSF9 KIR3DL1 HLA-DRB1 CXCL10 TLR2 SIRPG IRF1 LIMA1

Column: JCMM-28-e18067-s006.xlsx-Sheet1-Unnamed_14
Genes (8): IL1R2 CD86 BMPER LPXN TNFSF14 PRF1 PLA2G2D HFE

Column: JCMM-28-e18067-s006.xlsx-Sheet1-Unnamed_15
Genes (7): ICOS IL2RG BMP8A STAT1 ITGA2 PDCD1 HLA-B

Column: JCMM-28-e18067-s006.xlsx-Sheet1-Unnamed_16
Genes (7): MX1 LAIR1 CCL5 CXCL11 HSDL2 HLA-DRB5 TBX21

Column: JCMM-28-e18067-s006.xlsx-Sheet1-Unnamed_17
Genes (6): HMOX1 IL21R LCK HLA-DOA TNFRSF8 HTATIP2

Column: JCMM-28-e18067-s006.xlsx-Sheet1-Unnamed_18
Genes (6): FKBP1A HLA-DPB1 CD276 IL17B TRAF3IP3 TNFSF15

Column: JCMM-28-e18067-s006.xlsx-Sheet1-Unnamed_19
Genes (6): TIGIT CD86 TNFRSF14 TIRAP TNFRSF9 HLA-DRA

Column: JCMM-28-e18067-s006.xlsx-Sheet1-Unnamed_20
Genes (5): ILF2 IDO2 MAL IL33 CCR8

Column: JCMM-28-e18067-s006.xlsx-Sheet1-Unnamed_21
Genes (5): CD276 PTGES LILRB1 LTA CX3CR1

Column: JCMM-28-e18067-s006.xlsx-Sheet1-Unnamed_22
Genes (6): HLA-F CD40 CCR8 SLC35F2 DOK2 TNFRSF12A

Column: JCMM-28-e18067-s006.xlsx-Sheet1-Unnamed_23
Genes (6): IL21R TNFRSF4 CD6 HLA-G SCARB1 TNFSF12

Column: JCMM-28-e18067-s006.xlsx-Sheet1-Unnamed_24
Genes (6): HLA-DMB AHCYL1 PAG1 CD14 TNFSF14 CSF3

Column: JCMM-28-e18067-s006.xlsx-Sheet1-Unnamed_25
Genes (6): LAX1 SOCS2 HHLA2 TNFSF4 BLNK HLA-DPA1

Column: JCMM-28-e18067-s006.xlsx-Sheet1-Unnamed_26
Genes (5): CD244 PLEK IFIT3 BMP3 ETV7

Column: JCMM-28-e18067-s006.xlsx-Sheet1-Unnamed_27
Genes (5): PIK3CD RETNLB BCL2L1 CD274 CX3CL1

Column: JCMM-28-e18067-s006.xlsx-Sheet1-Unnamed_28
Genes (5): SLAMF1 HAVCR2 BMP5 RRAGB IFIT2

Column: JCMM-28-e18067-s006.xlsx-Sheet1-Unnamed_29
Genes (5): ACSL4 CXCR2 XCL1 CD27 ISG15

Column: JCMM-28-e18067-s006.xlsx-Sheet1-Unnamed_30
Genes (5): OAS2 CHRNA6 GPR171 BTLA TNFRSF10D

Column: JCMM-28-e18067-s006.xlsx-Sheet1-Unnamed_31
Genes (5): REL BMP2 XCL2 BATF LGALS9

Column: JCMM-28-e18067-s006.xlsx-Sheet1-Unnamed_32
Genes (5): TBX21 TMIGD2 CXCL14 OAS3 LAX1

Column: JCMM-28-e18067-s006.xlsx-Sheet1-Unnamed_33
Genes (5): CD44 CD28 CCL28 CD2 ADPRH

Column: JCMM-28-e18067-s006.xlsx-Sheet1-Unnamed_34
Genes (5): CD53 PPARG CD48 TNFRSF4 CXCL3

Column: JCMM-28-e18067-s006.xlsx-Sheet1-Unnamed_35
Genes (5): TNFRSF25 BMP6 BST2 ANKRD10 KLHL6

Column: JCMM-28-e18067-s006.xlsx-Sheet1-Unnamed_36
Genes (5): CD40LG CCL21 CD274 SLAMF6 OAS1

Column: JCMM-28-e18067-s006.xlsx-Sheet1-Unnamed_37
Genes (5): CASP1 ADORA2A NOX1 CXCL9 CD40

Column: JCMM-28-e18067-s006.xlsx-Sheet1-Unnamed_38
Genes (5): LY75 VTCN1 SIT1 CCL23 PLA2G2A

Column: JCMM-28-e18067-s006.xlsx-Sheet1-Unnamed_39
Genes (5): NPTN CD160 IFIT1 TNFRSF4 IL6

Column: JCMM-28-e18067-s006.xlsx-Sheet1-Unnamed_40
Genes (5): IFITM3 TNFRSF18 CD79A CD44 SSTR3

Column: JCMM-28-e18067-s006.xlsx-Sheet1-Unnamed_41
Genes (5): TNFSF18 IL17RD CD247 IL1RN GRSF1
